Paper: PMC4301081
Source: Rummagene, which extracts columns of genes from supplementary tables. Genes are given as human symbols even where the study used another organism, and not in the table's order.

Column: cb500835z_si_001.pdf-1-Kinase_name
Caption: cb500835z_si_001.pdf
Genes (30): BTK, CAMK1, CHEK2, DYRK1A, ERBB4, HIPK2, IRAK4, JAK2, MAP2K1, MAP3K11, MAPK8, MARK3, NEK6, PAK4, PDK1, PIM1, PKD1, PKN2, PLK1, RIPK2, RPS6KA1, RPS6KA5, RPS6KB1, SGK1, SRPK1, STK11, STK3, SYK, TBK1, TTK
